Paper: PMC5665998
Gene lists read by software from the paper's tables and supplementary files (Rummagene). Names were converted to human gene symbols, whatever the organism studied; row order is not kept.

Column: 41467_2017_1357_MOESM9_ESM.xlsx-Sheet1-Supplementary_Data_file_6
Caption: over-represented in Module 2, a 371-gene module (all genes are listed in Supplementary Data **6**)  Supplementary Data 6
Genes (369): ACLY, ACOX1, ACSL3, ACTR2, ADA, ADIPOR1, AGGF1, AGPS, AIFM1, ALDH18A1, ALG8, ARHGEF2, ARL8B, ARPC3, ARV1, ATG12, ATP5F1C, ATP5F1E, ATP5MC3, ATP5PD, ATP5PO, ATP6AP2, ATP6V1B2, ATP6V1C1, AZI2, BASP1, BCAP29, BLMH, BLVRA, BRCA1, BST2, C1orf50, C6orf62, C8orf76, CALM2, CAPZA1, CATSPER3, CCAR1, CCDC77, CCT2, CD63, CDH1, CDKN1B, CDKN2A, CDKN2C, CFB, CHCHD1, CHCHD2, CIDEC, CNIH4, CNOT10, CNOT2, CNOT6, CNP, COPB2, COPS2, COPS5, CORO2A, COX18, COX6A1, COX7C, CPE, CPSF6, CRISP1, CRYGS, CSE1L, CSTF1, CYB5R4, DBR1, DEDD, DNAJC1, DNAJC10, DNAJC19, DOK1, DONSON, DPY19L4, DSN1, DYNLL1, DYNLT3, EBNA1BP2, EDEM3, EEF1D, EEIG1, EIF4G2, EIPR1, ELF4, ENY2, EPHX1, ERBIN, ERGIC1, FADS2, FAM111A, FAM114A1, FANCF, FASTKD1, FBH1, FBXL7, FDFT1, FECH, FGF18, FOXD2, GAA, GALNT7, GART, GBE1, GDF11, GDF15, GEMIN6, GFM2, GGCX, GJA1, GLRX, GLUL, GLYATL1, GNA13, GNG10, GPI, GPSM1, GPT2, GRSF1, GSTO1, GTF2E1, GTF2F2, GTF3C3, GUK1, H2AZ2, H3-3A, HEMK2, HIF1A, HMGN2, HOXC13, HPS3, HSP90B1, HSPA4, HSPD1, HSPE1, HYPK, IARS1, IARS2, IER3IP1, IFI27, IFIT5, ITGB1, ITPKA, IVNS1ABP, KCNK12, KDELR2, KLHL12, KPNA4, LAGE3, LAP3, LAPTM4A, LAPTM4B, LEPROTL1, LMO7, LRCH2, LSM14A, LYPLAL1, LYSMD1, MACIR, MAPK14, MAPRE1, MDFIC, MDH1, METTL8, MGAT2, MGRN1, MGST3, MINDY1, MKNK2, MMP15, MORC4, MPHOSPH6, MRM1, MRPL15, MRPL58, MRPS10, MRPS18B, MTRES1, MTREX, MYCBP, MYL6, MYO10, NADK, NASP, NAV1, NCOA6, NDUFA1, NDUFA2, NDUFA7, NDUFA8, NDUFAB1, NDUFB2, NDUFB3, NDUFC2, NDUFS6, NPEPL1, NRDC, NRIP1, NUCB2, NUCLEOLIN, NUDCD2, NUDT5, NUDT9, NUP133, NUP155, NUP62, OPA1, OR5AK2, OXSM, P4HA2, P4HB, PARP1, PARP9, PARS2, PCDHGB7, PCGF6, PCNT, PCTP, PDSS1, PDZD11, PEX11B, PGM2, PHACTR1, PHLDB2, PHPT1, PIGT, PKHD1, PLEKHF2, PMS1, POGK, POLA1, POLG2, POLR2G, POLR2K, POP7, PPCDC, PPID, PPP2CA, PPP6C, PRDX4, PRKACB, PRP4K, PRR15, PSMA2, PSMA5, PSMA6, PSMB2, PSMB4, PSMD1, PSMD12, PSMD14, PSME2, PTGER2, PXMP2, PYCR2, QPRT, RAB11A, RAB23, RANBP1, RANBP9, RB1, RBBP7, RBM18, RFK, RFX5, RIT1, RMI1, RNF135, RP2, RPA3, RPE, RPL19, RPLP2, RPP40, RTRAF, SAR1A, SAR1B, SCD, SCIN, SCNM1, SCYL1, SEC11C, SELENBP1, SELENOH, SEMA7A, SENP1, SERINC3, SERPINA1, SERPINH1, SETDB1, SLC19A2, SLC20A1, SLC2A10, SLC41A2, SLC49A4, SLC6A1, SLC7A10, SMIM29, SNX10, SNX13, SPAG5, SPCS3, SRP14, SRPK1, SRPRB, SS18L2, SSR2, SYAP1, TAFA2, TBCA, TESMIN, TGM2, THAP1, THTPA, TIMM17A, TIMM8B, TMED7, TMEM165, TMEM268, TMEM63B, TMTC4, TOR1AIP2, TOR3A, TPM3, TRIM24, TRIM37, TRIP4, TXNL1, UBB, UBE2D3, UBE2F, UBE2N, UBE2W, UBE4A, UBR1, UBR2, UHMK1, UQCRQ, USP14, USP16, USP32, USP6, UXS1, VBP1, VEGFB, VKORC1L1, VPS13B, VPS45, VPS8, WASHC5, WDR26, WDR41, XPO1, YIF1A, YIPF5, YWHAB, YWHAG, ZC3H11A, ZDHHC24, ZFYVE16, ZNF133, ZNF18, ZNF224, ZNF500, ZNF583, ZNF7, ZNF74, ZW10

Column: 41467_2017_1357_MOESM7_ESM.xlsx-Sheet1-Supplementary_Data_file_4
Caption: this pathway. Complete lists of genes and enriched pathways are available in Supplementary Data **4**  Supplementary Data 4
Genes (285): ABLIM3, ACBD6, ACOT2, ACOT4, ACOT9, ACTR1A, AHCTF1, AK1, ALG1, ANKRD22, APBB2, ART4, ATG4A, ATIC, ATP5PF, ATRNL1, ATXN3, AVEN, BCL9, BPNT1, BUB3, C19orf18, CANT1, CAP1, CBX3, CCT3, CDC73, CDH15, CENPN, CFDP1, CHCHD3, CHST7, CMTM1, CNTNAP2, COG8, COX4I1, CPSF2, CRABP2, CREB3L4, CTSA, CTSB, CTSD, CYB561, DARS2, DDAH2, DEF6, DHODH, DHRS13, DHTKD1, DNAJB11, DOP1B, DTNBP1, DTWD2, ENO3, ENTPD7, EPN3, EXOC2, FAM86B1, FANCD2, FHOD1, FLOT2, GBA1, GFUS, GINS2, GLO1, GLRX2, GMPS, GON4L, GPRIN1, GRAMD1A, GRIN3A, GRINA, GSR, GTF2H4, H1-3, H2AC12, H2AC14, H2AC16, H2AC20, H2AC21, H2AC25, H2BC11, H2BC13, H2BC14, H2BC15, H2BC17, H2BC21, H2BC26, H2BC3, H2BC5, H2BC9, H3-4, H3C10, H3C4, H3C7, H4C11, H4C6, H4C8, H4C9, HEXIM2, HGFAC, HLA-B, HM13, HMGB3, HOXC10, HPN, HTRA2, IFT56, IMP3, IMP4, IPO8, IPO9, ITPK1, ITPR3, IWS1, JPT1, JTB, KAZALD1, KCTD20, KEAP1, KIF4A, L2HGDH, LEO1, LMBRD2, LRFN2, MAGED1, MAGED2, MAPK13, MCTS1, METRN, METTL2A, METTL2B, MGAT1, MICAL2, MMD, MRPL12, MRPL14, MRPL24, MRPL40, MRPL55, MRPS33, MSI2, MTCH2, MTFR1, MYO1E, NAP1L4, NAT8, NCBP1, NCSTN, NDUFA9, NDUFS3, NEK2, NFYA, NLK, NME2, NOLC1, NSDHL, NUP93, ODF2, OGG1, OLFML3, PAFAH1B2, PANK3, PANX1, PARP14, PCCB, PCDHA9, PCDHAC1, PDCL3, PFDN2, PFDN6, PGM3, PIGM, PIP5K1A, PITRM1, PITX1, PNPLA4, POLE2, POLR3B, POP1, PPARD, PPIC, PPP1R14B, PPP2R2C, PRMT2IP, PRORP, PRR14, PRRC1, PSEN2, PSMA4, PSMB8, PSMC5, PSMD3, PSMD4, PTPRJ, PWP2, PYCR1, PYGO2, RAB4B, RABIF, RAD1, RBM28, RNASEH1, RNF8, RPS6KC1, SACK1H, SCARB2, SERPINA5, SERPINB6, SERPINI2, SFXN1, SHLD2, SIDT1, SIPA1L2, SIRT7, SIX1, SLC25A19, SLC35A2, SLC39A7, SLC39A9, SLC7A6, SMIM43, SMYD2, SNRPD3, SOX13, SPATA17, SPDEF, SPECC1, SRP9, SRXN1, SSR1, SSR4, STAMBP, STIP1, STK32C, STK38L, STT3B, STX6, SYT13, TALDO1, TAPBP, TBCE, TBX1, TEP1, TIGD3, TIPE1, TLNRD1, TMEM132A, TMEM141, TMEM79, TMEM87B, TMEM9, TMOD2, TNFRSF10D, TRERF1, TRIM32, TRPM2, UBAP2L, UBE2L3, UBQLN4, UCHL5, UEVLD, UFD1, UNC5A, USP49, USP7, VCF2, VCP, VPS29, VPS37C, VPS72, VTI1A, WDR53, XPO5, YARS2, YIPF6, ZDHHC9, ZFAND3, ZFYVE9, ZNF281, ZNF480, ZNF718, ZNF8, ZNG1B, ZYG11A
